Paper: PMC8335656
Source: Rummagene, which extracts columns of genes from supplementary tables. Genes are given as human symbols even where the study used another organism, and not in the table's order.

Column: main.nxml--Genes
Caption: of forward and reverse primers for the designated and referential genes are shown in **Table 2**  Sequences of real-time PCR primersHSP70E-cadherinOCLNZO-1CLDN1CLDN4β-actin
Genes (5): OCLN, CLDN1, TJP1, HSPA1A, CLDN4
